Gene lists read by software from the paper's tables and supplementary files (Rummagene). Names were converted to human gene symbols, whatever the organism studied; row order is not kept.

Genes (12): BCL6, CD14, CD163, CD34, CD38, CD4, CR2, FUT4, LAMP1, PECAM1, PTPRC, SDC1
Column: 41598_2023_Article_43435.nxml--Marker
Caption: panel consisted of biomarkers inherent to the immune-oncology field: αSMA, BCL6, CD3, CD4, CD8, CD**1**  Markers stained for the 40-plex panel and their associated cell phenotypesαSMABCL-6CD107aCD11bCD11cCD138CD14CD15CD16CD163CD20CD21CD3CD31CD34CD38CD4CD45CD45RACD45RO

Paper: PMC10562446
